Paper: PMC12403606
Source: Rummagene, which extracts columns of genes from supplementary tables. Genes are given as human symbols even where the study used another organism, and not in the table's order.

Column: 12916_2025_4358_MOESM2_ESM.xlsx-Table_S1-Gene_Name
Genes (146): LAMP1, MASP2, S100A11, LBP, COMP, ICOSLG, LCP1, COL6A1, FCN2, MARCO, IL1RAP, PLTP, TIMP2, CD9, PVR, MYL6, CILP2, TNXB, ADGRE5, VCAN, PLA2G2A, NEGR1, APOC1, YWHAE, YWHAG, HLA-DRB1, HSPA8, PTPRG, MERTK, CA1, SIRPA, ADIPOQ, LGALS3BP, POSTN, SLC4A1, HAPLN3, AOC3, ME1, LGALS1, SSC5D, FABP5, MGP, SOD3, COL5A1, FABP4, PRSS3, S100A10, CSF1R, PROZ, MYOC, LTBP4, GRN, ANXA1, GOLM1, FCGR2A, NBL1, HLA-A, FCER1G, YWHAQ, F5, ACTG1, LDHB, CDH13, CTSB, F13A1, PSAP, DPP4, SPARC, PZP, SPARCL1, VIM, SH3BGRL3, TNC, PSMA7, COL4A2, ACAN, SPP1, TPI1, DCN, PI16, TNFSF11, BLNK, LAIR1, COL11A2, TKT, PEPD, VSIG4, KRT5, CILP, TIMD4, CHAD, MMP1, FITM1, ANXA6, HAVCR2, TGFBI, CD84, LRP1, LAMP2, COL6A2, THBS4, VCAM1, PTPRM, MMP3, CDH5, CTSZ, MDH1, HAPLN1, CTSK, TNFAIP6, ACTA2, PRDX2, IDS, LOX, MMRN2, F9, PFN1, PPBP, IGFBP3, CD5L, CTSS, ANXA2, HLA-C, ANXA5, CTSL, ICAM2, PTMA, CD14, HSPG2, LCAT, PEBP1, FGFBP2, LYVE1, VNN1, BPGM, ABI3BP, TIMP1, DCD, CAT, IGFBP6, CCN2, FCGR3A, KRT16, NAGLU, GNPTG, ANG
